Gene lists read by software from the paper's tables and supplementary files (Rummagene). Names were converted to human gene symbols, whatever the organism studied; row order is not kept.

Genes (8): ABCG2, SLC22A1, SLC22A8, SLC10A1, ABCC4, SLC17A6, ABCC9, ABCC8
Column: oncotarget-04-1582.nxml--Transporter_gene_symbol
Caption: Of the 857 selected SNPs, 413 (48.**2**)  Drug transporter SNPs associated with CI-MMR at 18 months400 mg/dSLC22A1ABCC9ABCG2SLC22A8ABCC4SLC10A1ABCC8SLC17A6

Paper: PMC3858547
